Gene lists read by software from the paper's tables and supplementary files (Rummagene). Names were converted to human gene symbols, whatever the organism studied; row order is not kept.

Genes (138): TNNI1 SLC25A20 DDB1 SYNM TXNRD2 LAMB2 ATP5PF CLU FNTA PPT1 LMNB1 COL18A1 SPG7 SLC25A24 DES CRYL1 MYOZ3 TIPRL DPP3 RO60 DNPEP PTBP2 COL4A2 ENO2 MRC2 EIF4B HSPA2 HSDL2 NDUFC1 DYNLL2 CKB ANK3 DNAJC10 ECHDC2 COL4A1 MYL4 TGFBR3 NEK9 EIF4A2 HADHA NLRX1 ASPN RAP1GAP2 COL14A1 PROB1 TLN2 ITGA7 SQSTM1 COQ10A CLIP1 MYL3 DNM3 FGL2 UCHL1 PGRMC1 BGN MARCKS CTSB SLC44A2 DDAH1 ARMC1 TNS1 PITHD1 MTOR TXNRD1 SNX9 AIFM2 COQ6 MECP2 SERPINH1 AOC2 ELOC FBLN5 USP9X CST3 PRKAG1 BCKDHA CLEC3A FTL UBR3 PTGR3 OLA1 ALDH2 XPNPEP1 VCAN NIT2 SERPINB5 ME2 TAPT1 TCAP TSG101 PEPD HDHD2 FLOT2 HAPLN1 MYH10 BST1 SORBS1 TGFBI GSTO1 MYL2 MCCC1 MYH7 MFN1 RAE1 ATP5MK KHDRBS1 UBR4 PSAP AHSG ANPEP KLHL33 TNNI2 CARNMT1 LGALS1 GPX1 MYL6B RRAS2 ATP2B4 EVPL SERPINA6 DMD ACACB PRELP CUL3 COX15 MME AGPAT5 KYAT3 GSR NQO1 CMPK1 TMX3 IPO5 ACOT13 APEX1 PIP4K2B ACADSB
Column: 12864_2022_8975_MOESM2_ESM.xlsx-Age_correlation-Unnamed_2
Caption: Proteins identified at 1% FDR, with at least one unique peptide and MS/MS counts ≥**2**  Additional file 2

Genes (117): PHKG2 AFM PSME1 CCT8 MYOT EIF4B KLHL40 MYADM HMGN5 CAPN3 IPO5 DNAJA2 EIF2S1 COL18A1 PRXL2A HMGCS2 PDXDC1 ETFDH PIGT LMNA MFAP4 TCP1 RBKS DNPEP TSLIG3B CHMP4B USP15 PSMD6 MAP7D1 CLPB EIF3A RPS25 TRIP12 HAGH GMFB LSM2 NUP98 RCC1 SGCG UGP2 LAP3 LAMA2 HSP90AB1 YWHAB KARS1 RTCA DYNLL2 COPS7A SLIRP NUB1 CAPN2 NAA15 MFAP5 SH3BGRL3 ECHDC1 MYL2 ME2 TWF1 SORBS1 UBR4 PDGFRB MPZ HUWE1 PSMC2 ACSL4 DCTN2 PSMD1 CCT5 DDB1 LHPP ECH1 GNG12 RDH14 RAP1GAP2 PARL DCUN1D1 NIF3L1 ANK3 HNRNPD APOH LAMC1 LMOD3 DDX6 FBN1 AP1M1 PSMD11 CCT4 MYH2 PPT1 GSTZ1 PDLIM1 PSMC4 SGCA COL4A2 FBLN5 SLMAP CLTA SOD1 GYS1 CYP1A2 HMGB2 AZGP1 CLCC1 GPX1 PFKL TARS1 HERC4 DMD ASPN PSMA4 AAMDC SVIL SERPINB10 KLHL41 PSMD2 GRB2 FBLN1
Column: 12864_2022_8975_MOESM2_ESM.xlsx-Hydration_status_correlation-Unnamed_2
Caption: Proteins identified at 1% FDR, with at least one unique peptide and MS/MS counts ≥**2**  Additional file 2

Genes (12): NIF3L1 MYL2 REN MFAP5 MFAP4 FBLN5 LAMC1 DMD FBN1 SLMAP COL18A1 LMNA
Column: 12864_2022_Article_8975.pdf-11-Gene_symbol

Genes (64): AHSG AFM SLC4A1 EIF4B LTBP1 NID2 PPT1 LAMC1 CLPB MYG1 HMBS COL18A1 HPX EIF2A TPD52 MFN1 D2HGDH NSF HMOX2 COL6A6 EIF4A2 LHPP RBP4 MYL3 LZIC LRPPRC PIP4K2B DMD AARS1 KRT14 TSLIG3B PSMB2 PTGIS SNCB SERPING1 LACTB2 TOR1AIP1 MYL2 SNRNP70 USP24 ZYX FBLN5 LCMT1 SNRPE PTBP2 C8B ALDH1A1 MT-ATP6 TNNI1 DYNLL2 MAVS ECM1 SGCG SPG7 AAMDC SLC25A24 ARMC1 SUN2 AZGP1 MYL6B SNTA1 MAPRE2 MFAP4 RPS15
Column: 12864_2022_8975_MOESM3_ESM.xlsx-Interaction_changes-Unnamed_1
Caption: folds of older adult rabbits compared to young, such as Myosin light chains 2, **3**  Additional file 3

Genes (1643): ACAT1 EIF4H MAP2K1 CUL3 GORASP2 PSMC6 STXBP1 MCCC2 BCAP31 NCKAP1 TKT LAMC1 CSDE1 VARS1 SDF2 KYAT3 HIKESHI ABCB7 MYO1B PFDN2 LMAN1 VCL HAPLN1 RABGGTB NQO1 RUVBL1 PKM CCDC127 NANS ALDH7A1 SYNJ2BP-COX16 MYH7 YWHAQ MYL3 AP2B1 COL14A1 NDUFS6 ABLIM1 RABGGTA MYG1 SACM1L SERPINB5 MTHFD1 HHATL ACSS1 KPNA4 NDUFV2 THYN1 LAMTOR1 CBR4 NIBAN2 COPS5 DCUN1D2 SUN2 LAMB1 CD109 DCUN1D1 SCO1 CAPG COL6A6 OSBPL1A ABCF2 ETFA COMTD1 HP SH3KBP1 CA4 PLPP3 PRKAG1 SLC25A12 CTNNA2 UBA2 ACTN2 PDXDC1 SYNC COQ5 CSE1L PSMA3 CFL2 LHPP BAG3 KRT8 PMM2 WARS1 RPN2 DPT NDUFAB1 UBA5 MAP1A OPA3 KPNA3 PITHD1 EIF3L ACSS2 PDCD4 DMBT1 WDR77 CZIB COPZ1 UQCRQ MGST3 APOA4 GOLT1B APOD GBE1 PDAP1 CHMP5 HSPB8 SMTNL1 APMAP CUL5 NCEH1 TIAL1 TMOD2 L2HGDH CS PPIA PPP1R1A ANXA3 FLNB ABHD14B ACAA2 DHRS7B MSRA MAOA FARSB MPP1 FTL TLN1 PSMC3 MAP2K3 SNX5 PALM2AKAP2 SERPING1 ATP5F1B STK39 ANXA1 HYI TMX3 LMOD1 LXN CPOX ALDH2 PRPS1L1 APOOL SNRPD2 PIGR MYO1C PPM1F PDLIM7 FHOD1 CNRIP1 CDIPT G3BP2 ADAMTSL1 FRMD3 PSMB6 NDUFS2 RAB12 LNPEP LMNB1 S100A11 KARS1 SEC31A SQSTM1 PSMD3 GOT1 LAP3 EPB41L2 IMPA1 DMD UBA1 HDHD2 IDH3B HPRT1 VPS29 ESYT1 SMTNL2 NSFL1C UBE2D4 SEC23A SPG7 DPM1 PSMB5 AK4 THAP4 RDH14 LACTB G6PD LYPLA2 BANF1 NSF TMEM143 MPI THNSL2 NDUFS3 POLDIP2 ACP6 LTBP1 GCDH RBP4 NENF PHOSPHO1 RCN1 ARF6 PDIA4 PLAA HAGH DBP SEC22B TSLIG3B SERHL2 ITGA6 STT3A MARCKS GSTP1 EEA1 C9 EPRS1 KRT78 MFAP5 TRIP12 PIP4K2B S100A4 ILF3 UBE2G2 STAC3 PITPNB ECI1 FIS1 ADSL LMOD3 ZG16B NDUFAF3 ACAA1 MPDU1 TSLIG1 NDUFAF4 HYOU1 RPS9 DHRS7C COPS7A SGCD UBA3 ENO1 NIT1 CAT S100A8 DCTN2 MYL1 COPS2 HTRA2 SNTA1 EMC7 MIMS1 CAP2 PERM1 MDH1 ALAD PRXL2A AARSD1 RPS25 GPX8 GPX1 PDCD5 SOD1 MAPRE1 VPS35 PSME1 ALG14 EPB41L3 HBB HSPD1 NUDT2 PSMD14 DCPH1 STX7 CALD1 COBL GSR CMAS GFM1 CLTB LRRC20 UNC45B COASY NPEPL1 MME TMEM109 SHMT2 FKTN EHD1 NT5E ATP2B4 PON1 PDK1 HADHB FUCA1 GART KLKB1 CLPB FAAH TLN2 CHDH PTBP2 INA EMILIN2 EPB42 GPD1L PGM5 TWF2 ATP5F1A TOLLIP RTCA MPST TMED10 SNAP23 COQ10A IMPA2 RPS12 NDUFA10 OLA1 MYH8 PREP PSMD8 MIPEP AK2 SUCLA2 PIGT MYL2 PRX PKP1 MMRN2 A2M IDH2 ACTB CAVIN1 PGAM1 MFN1 MTOR TARDBP AASS PSMA6 ARPC4 HBA1 FHL1 ELOC RANBP1 PARL PRELP APPL1 MCU ATP1B3 CMYA5 TMED9 SUCLG2 ITGAV CDK5 NDUFB3 ACOT9 DDOST CACYBP SRL ENPP1 MYH4 SND1 SERPINB1 PRDX4 PRKACB CSTB RAB10 B2M ENDOG TWF1 COL18A1 ADPRH SEPHS1 PSMA2 GSTM3 PPP2R5A PPIH SCARB2 SLC25A3 ATP2A1 TBCE HSD17B10 TOM1L2 EMC3 ACSL4 ACSM5 TSG101 PIR RUVBL2 PGM2 BTF3 QDPR VIM SRPRB VAPB ANPEP MSN CYP1B1 CD34 HEBP2 PRDX6 H2AC1 TPR HSPA5 GUSB FGG YWHAG PSMB2 PSMD2 OXCT1 NOP56 SERPIND1 MAPK3 MYL6B FMC1-LUC7L2 ATP6V1A CSRP3 DDAH2 CAND2 CLUH SCRN1 TIMM21 GLRX5 KLHL41 RRBP1 NID2 ARPP19 ELF1 GLIPR2 RPL14 DRG1 CDC42 SNRNP200 HBS1L ALDH18A1 CST3 USP7 RPN1 INMT LNPK CBR3 ME3 ALDH5A1 GSTZ1 HSP90AB1 FBLN5 H3-3B EIF5B FGB IL1RAP NXN COL4A6 MAOB MYLK2 HSPB7 ALDH1A2 AGL HEBP1 EIF3J PCYOX1 ARCN1 AK3 SH3BGR UFM1 TNPO1 RPL4 UROD GLRX3 DBT SEC13 PDPR PHEX COL4A2 EMD TMEM11 DNAJA2 PDLIM1 NT5C1A DERL1 ERMP1 TUBB6 COX20 FUS CCDC47 RER1 FBXO30 MRPL38 SFXN1 KRT7 CAPN2 CNOT12 SCCPDH UBAP2 PDHX AUH CANX YAP1 CNTFR NEK6 SRSF3 SERBP1 PARK7 XPO1 PTGES2 RPS19 BCS1L PPP1CC DNPEP NUCB1 SUOX SCLY RAB18 SNRNP70 ALPK3 PRKAR2A YARS1 LSM2 KIF5B AGPAT5 NIT2 RAP2B SNTB2 SF1 DNAJB4 MYOZ3 PSMD7 TMED4 CTSL SPR LYRM7 AHSA1 MLF1 AADAT FBLN2 KLHL31 DCTN4 CFH APOBEC2 ACAT2 HPX AKR1B1 ANXA7 STXBP3 C4A MIF HEXA RPS28 COX15 LARS1 HCCS SPTA1 COX4I1 PGM3 YWHAZ LIMCH1 TPP1 ACSL6 EIF4A1 SIAE NEB VCP AAMDC TAGLN2 COL5A2 ENOSF1 SEC24B SYNCRIP ACTC1 AP1M1 HIF1AN SPTBN4 CLIP1 KRT14 ALDH1A1 SLC37A4 PSMB3 MRPS35 EIF3C PBDC1 HSD17B4 AP2A1 PHKG2 ITGB1BP2 CAP1 CLYBL DUSP3 RPL13A SYNE1 PPP1R12B DDO CTSA VCAN LRPPRC CHCHD3 YBX3 CEP76 UGP2 TOR1AIP1 HPCAL1 PROB1 KRT13 NHLRC2 PTER FAM47E-STBD1 MYL9 HSP90B1 EIF3K TMED2 SORBS1 TIMM44 PPIB MFN2 MVP ABCE1 GMPPB SERPINB10 PSMD6 NEXN ARHGAP1 OSTF1 SPTB COX5B PARVA USP15 PCYOX1L SEC24C CAPN3 DDAH1 BPIFA1 CCT4 CDH13 CTSB NPEPPS ITPA MTX1 CLIC1 LDHD ACTR1B TOMM70 UQCRC1 RCN2 NDUFA2 RTN2 CYB5R1 RPL12 SGCG TIMMDC1 PDCD6IP CPB2 PDLIM3 BCKDHB ADH5 COL4A5 NUDT9 FLNC IQGAP1 IARS1 DNM3 EIF4G2 MANF CCT5 DES MACROH2A1 CLASP1 TMEM126A SH3BGRL3 ATP6V1H RPL18 NLN SRSF7 VAPA NIPSNAP3A SLIRP FBN2 XPNPEP1 PSMC4 TIGAR RAB21 AIMP2 LDHA GMFB ADHFE1 PFKL TAPT1 ANO10 UBXN1 MYL12B NCAM1 EIF3I INPP1 NDUFA8 SH3BGRL OCIAD1 EFTUD2 MTR UCHL3 DDX5 GMPR VBP1 PDCL3 PSMA8 SRP54 ATP5ME C6 EIF2A SF3B3 EMILIN1 KHDRBS1 D2HGDH VWF NFKB1 NNT NPLOC4 PALMD CMBL MRC2 RAB14 VPS13C COPG1 FITM2 TST DNAJC10 COX17 PROC PFDN5 COQ9 MZB1 SULT1C4 RCSD1 SGCA MECR SNX6 GNPDA1 DDX19B AZGP1 SLC25A20 OAT ERLIN2 AQP1 PSMD13 TRAP1 CLTCL1 RIGI PSMB1 CISD1 IPO5 CARNMT1 FXN ECM1 NTPCR SERPINH1 SF3B1 ESYT2 CDV3 MYADM PRPF8 COPS3 PDXK CUTA GSTO1 ATIC ACADM AOC2 MTCH1 RCC1 TNNI1 IDH3G ATP2B1 C8A DPYSL2 PRKRA RPS5 UFSP2 FUNDC2 PRKAR2B SCRN2 CHMP4B PPP3CC LRP1 HMBS LAMA4 NDUFB4 SPCS2 CRYAB MSRB3 CSRP1 CLEC3A GPX3 CRABP2 MYOM1 ASPN HNRNPA2B1 LAMTOR3 SRI MRPL1 AHNAK ACADL COL12A1 PGLYRP2 AGBL1 NDUFS1 CYP27A1 COTL1 UQCR10 RPS2 PTGR1 MYBPH GET3 APEX1 USP47 PRMT5 EPHX2 PITRM1 DDX39B PSMD1 PEA15 NARS1 BCKDK PTGIS MST1 NUCB2 PXN PPP2R1A GYG1 PDIA6 HLA-C HNRNPH3 RTN4 SNX2 EHD4 MYBPHL VAMP3 LMNA ITIH4 CORO1C CMPK1 SVIL MYOM3 LAMA2 KYAT1 FASTKD4 TOMM40 SFXN3 EPHX1 TRNT1 VAT1 STRAP HNRNPU KRT4 NDUFAF6 CAB39 DST ETFB GLUL CLTC PTGES3L DDX1 HP1BP3 TSN DPP4 NDUFS4 DBNL RAE1 ECPAS GRHPR TJP1 ADPRS LGALS1 MFAP4 SCRN3 TFAM NDUFA6 TPD52 ANK3 NDUFB9 HMGB2 MYBPC1 YEATS2 QSOX1 KGD4 SLC25A11 COPS8 PIGS MYPN PFKP SDR39U1 TMOD1 ACACB HIBCH FXR1 KLHL40 PEPD TXN AK1 HSPA9 C1R UQCRB PDGFRB AP1B1 RAB1A FHL3 COPS4 CCT3 EIF4A2 FSD2 LZIC MAPK14 MICU1 ATP1B1 COL6A2 PPM1A UQCC2 SPRYD4 RPL18A COL1A2 CP RBKS PITPNA MBL2 MYOM2 SUCLG1 ASAH1 DHX15 ATL3 MDH2 ERP44 HACL2 PTPN11 TFG EZR PSMB4 CD36 ABHD11 TOP2B EVPL LTA4H PSMD12 PEF1 FAH PCCA UBQLN2 MAVS SEPTIN2 EIF2S1 CCDC6 RALA RANBP2 HOMER1 GNAI3 MRPS27 SETD7 BPHL ACOT2 CRABP1 AMBP TOM1 PDCD6 ETFDH SYNM HNRNPAB ERP29 PDP1 CDS2 ERLIN1 PGD S100A13 SSR1 ILF2 PTRH2 USP9X FOLH1 THBS4 BCKDHA CLPP UBFD1 AIFM1 PDHA1 COL21A1 AARS1 CLTA CAPRIN1 HDHD5 SLC44A2 STOML2 PPID C5 RNF123 ACSL1 TNPO2 GNAO1 COPB1 MYH11 BDH2 ATP6V0A1 ARMC1 SEPTIN11 SYNPO EFEMP1 TGFBI ABHD14A-ACY1 HSPG2 NUB1 DNAJB2 NAE1 NAPG SERPINB9 ALDH4A1 ECHDC2 UBAP2L ACADSB PPOX HRG NAXD SIRT2 BIN1 CRYM ATP5PF ART3 RPA1 ALDOC NUP98 NOL3 STRN3 NUCLEOLIN LPCAT3 PSMC2 ATP5PO PCCB DYNLL2 JCHAIN HNRNPR AGT ATPAF1 HM13 COL3A1 BPIFB1 EMC2 NQO2 TMOD4 FGF1 CKB FBN1 MYOT YWHAE SPEG BAG6 RTN4IP1 VPS28 ABCF1 AIFM2 TUFM COX5A PPA1 UBE2K TXNDC12 ENOPH1 PARP1 COL4A1 POR GNA13 ACOT13 HSDL2 SERPINF1 BTBD9 CPT2 GPD2 DHRS11 NT5C2 PHB1 MTX2 LRRC59 AUP1 EPB41 RAB8B FMO4 ACAD9 SERPINF2 PADI2 PFDN1 ACSF3 EIF4B AP1G1 ECH1 CAMK2D CRKL AKAP12 SLC16A1 HSPA12A CAVIN4 APOC3 CLIC4 TIMM50 DAD1 ITIH2 NIF3L1 MAPK12 COXFA4 MAPT PSMD4 UBR4 DERA SYPL1 TINAGL1 COA6 LAMB2 BLMH APOA1 CUL2 ELOB CISD2 DYNC1LI1 FAM162A CAMK2A FITM1 MRC1 C2 SPINK9 HMGCS2 CUTC HK2 DHRS1 HSPH1 SQOR CPN2 SFPQ PSMD11 APEH SNX9 PLCL1 HNRNPH1 ACLY JUP ALDH6A1 S100A9 PSMB7 MAP7D1 EXOC2 TRIM28 TNS1 GSS LANCL1 USO1 ABI3BP PDLIM5 F10 PHKA1 HSPA4 TXNL1 AKT2 HDLBP HNRNPD LUC7L3 DLAT SDHA DYNC1I2 CAPN1 ATP6V0D1 DHX9 SLC2A4 FUBP1 RAP1GAP2 CTTN FNTA HSD17B8 MAP2K4 SORT1 MAT2B CCT7 CCT2 PRDX1 SAR1A KLHL33 HERC4 ALB MYH10 HUWE1 ACP1 SPTBN1 PTRHD1 VDAC2 A1BG DYSF PSAP NDRG1 RAB5B STIP1 IDH1 MRPL39 HMGN5 MMUT MLYCD IVD MYOF ANXA5 BDH1 SERPINA5 NDUFB7 MCCC1 SARNP GPHN RPL24 ITGA7 SNX18 CENPV NAMPT COL15A1 PPT1 ATAD1 DIABLO NAPA USP24 TUBB4A MYL4 LSS OBSCN CNTN1 GNAI2 UFD1 CKM USP5 MTCH2 SEC61G TCP1 KRT1 MTAP ZYX FLOT2 TXNRD2 LACTB2 TMT1A RBBP7 DNAJA4 AFM PSMD5 PRKAB2 TXNDC17 ACTR1A DPY30 NAP1L1 CAST LAMP1 NDUFS5 CRYZ TNNI2 TUBA4A ARHGAP17 PSMA4 ENG HECTD1 UBXN4 ADK RPS16 TBCD RYR1 CPPED1 ECHDC1 COQ6 ABCA8 TAF15 HSPA2 DHDH MATR3 PAK1 SNX3 ARL3 CYP1A2 GNAQ POGLUT3 NPTN ADIPOQ TMSB10 RNPEP DNAJC7 EIF3E KRT31 TUBA8 YBX2 ILK SSR4 GRSF1 ANXA11 PEBP1 LCN12 COQ8A PGAM2 MYH13 TACC2 LSM5 BKGD RPS8 PREB ABHD16A DEK SCEL ACTR2 TMPO SLC4A1 ME2 BCL2L13 NOMO2 RHOT1 ERGIC1 AHCY TRMT10C ITGB1 CTNND1 ENO2 ACTA1 ARL1 SCFD1 RFTN1 DCTN1 CYB5R3 PACSIN3 TRIM72 GLOD4 PMPCB ARPC2 HMOX2 GCLC CD44 EHD3 SLMAP ACO2 RARS1 TUBB DLD GDPD1 HSPA12B ACSF2 ISOC2 FGL2 SERPINC1 TGFB1I1 GTF2I NAGK GCN1 LCP1 NT5C NME4 MCAT LMO7 CYP4B1 EIF3H NT5C3A NDUFC1 ANXA4 EIF3M UCHL1 LMAN2 IL1R1 TMEM43 PPL TPM3 KHSRP CKAP4 BST1 SPARCL1 SAR1B SPTAN1 EPDR1 TPP2 ATP5PD CNDP2 TACC3 FBLN1 MYH9 TSLIG3A CRYL1 MIX23 C1S GDI1 COA3 OXSM HSBP1 MAN2A2 STOM BPNT1 OPA1 GALK1 KTN1 MESD MRI1 STAT3 RDX CYFIP1 FGA EMC1 IARS2 S100A1 ARL6IP5 NIBAN1 ME1 AGPAT1 CA2 LY6G6C PRKAA2 ADA GTPBP1 CA1 PPM1B ADAR LCMT1 SERPINB6 MAPRE2 CA14 HSD17B14 COPB2 DHRS7 ALDH3A2 SCP2 AP2M1 ADSS1 TM9SF2 HSPB6 TTN TPM4 LDB3 SNCB TRAPPC9 LUM ARL8B ABCB6 TIMM9 RBM8A C7 LTBP2 MYL6 OGA ATP5MK UBE2L3 MAPRE3 FECH ARF4 HADHA AMPD1 YWHAB ECHS1 CASQ1 GFPT1 PPP1R7 AHSG SNTB1 CPT1B MMS19 IDH3A ELAVL1 CAND1 DDX6 ACAD10 COPS6 KRT5 GALM GSPT1 NDUFB11 SMPX TMEM33 MYH2 GSTK1 RRAS2 CSNK1A1 TGFBR3 ATP2A3 THEM4 TARS1 IDE C4BPA VPS26A ECHDC3 ISCA2 JPT1 NEK9 CLCC1 SYNPO2 NAA15 VTN FAM114A2 NAXE CD55 COMMD3 RTN3 SERPINA6 STAT1 TANGO2 DPP3 KPNB1 ANK2 MLIP SMYD1 KRT19 ANK1 ITGA5 NUP93 CASQ2 TPPP MTFP1 CTNNA1 NUDT5 COX7A1 FLOT1 CAVIN2 CHID1 NAP1L4 FABP5 TOP1 PYGB DDB1 UBE2O APOH ARPC5L SMDT1 PURA TACO1 ACADVL C8B TMED7 GRB2 MYH3 STT3B DDX17 DSP EIF3A LPP RAC1 PNP SYNPO2L SRP72 SDHB PSPC1 TXNRD1 NFIA PABPC4 PGRMC2 TMCO1 VWA8 ACE APIP ACTN3 CD9 FERMT2 TCAP PDK2 ALDH9A1 DLST MECP2 YWHAH PFN2 GPT2 MAP1B FETUB NLRX1 BZW2 DNAJC11 PGRMC1 PTBP3 S100B NDUFB6 DMAC2L AIMP1 GNG12 TBCB PRPF19 SRP68 EIF5 UBE3C PCMT1 CFI PDIA3 RO60 PLGRKT DNM2 COPA PTX3 NRBP1 NAALAD2 CAVIN3 NUDC MPZ TIPRL ACTN4 UBR3 GCAT ANXA8 MYOZ1 THY1 KRAS FBP2 FABP3 CELF1 HSPA1A UBE2M COQ7 UBE3A SYPL2 ACTR10 MLEC CLU NFU1 PAFAH1B3 ADPRHL1 SDHD UTRN LYPLA1 IPO7 ERAP1 METAP2 BGN MYBBP1A ITIH3 ABHD10 PLVAP LMCD1 GANC PHB2 MAP2K6 HADH UFL1 LASP1 WDR1 PRKAR1A SCGB1A1 MTDH RPL3L SNRPD3 F13A1 AGK CCT8 CAPN5 EIF3F CTNNB1 GYS1 SBDS OSBPL6 PFKM DNAJC3 SLC25A24 RTCB PTGR3 MYL11
Column: 12864_2022_8975_MOESM1_ESM.xlsx-a_main_effect_age-Table_S1a_Proteins_significantly_affected_by_age
Caption: status, and interaction between age and hydration in rabbit vocal folds. Proteins identified at **1**  Additional file 1

Genes (1649): GRB2 NXF1 TACO1 MTAP ATP5PO HSP90AA1 ADSL HIKESHI MDH1 SYNPO2 YWHAQ PYGB TMED4 G6PD TOR1AIP1 MICU1 KRAS CSE1L ERP29 MAP1A COX15 SERPINB5 SERPING1 SERPINA5 COA6 PITPNB HMGCS2 HMGN5 SLMAP SRI GPT2 JUP LPP KRT19 ISCA2 EPB41 HSD17B14 NNT COQ6 ACLY EPHX2 PIGS PSMD8 BDH1 HMBS PDGFRB PHKA1 NOL3 NDUFB3 NLRX1 SRL NFIA RPL18 DDAH2 MRPS27 TUBB4A PRPS1L1 TMEM11 PSMB3 SGCA PSMA4 NDUFC1 SERPINB9 CTSL SF3B3 FARSB CYP27A1 DDX1 VCL AMBP TUBA4A ARF4 ACAT2 PSMC1 HSPA12A DES PRDX4 APOD PGRMC1 MLYCD SLC2A4 RAB21 ABI3BP IDH3A MYL4 NDUFV2 MSRB3 BAG6 ADPRHL1 APOOL CD34 DBT HSPA5 TMED10 SPARCL1 PDXK SEPHS1 VWA8 PSMD11 CNRIP1 TSLIG1 AKAP12 MRI1 DCPH1 USP9X RPL14 DRG1 PNP CNTFR ETFDH GET3 SPTB SQOR SERPIND1 RCN2 ACTR1B DNM2 GDI1 BST1 UQCR10 DHRS7 KRT4 PCCA DCUN1D1 EIF3J CD109 CDS2 SCRN1 MZB1 USP5 LAMA4 COL6A6 CD44 SDHB MRC1 DERL1 NDUFB6 CCT3 LCP1 CAMK2D NEK6 FAAH GSR VIM AGBL1 RPN1 GNAI3 RCC1 DNAJC7 PXN COL1A2 CCDC127 OBSCN MSRA PSMB4 ACSS2 CFH CLIP1 ERGIC1 PTBP3 PSAP MPST DNAJC3 RBM8A MYOM2 HHATL CACYBP FETUB NENF SLC25A20 ENOSF1 NDUFA8 EHD4 ELOC MYOZ1 DHDH VCAN PSMC2 KPNB1 ABCA8 EMC1 COA3 PAM16 LCN12 A1BG PMPCB SNRPD2 COPB2 NFU1 LSS DYNC1I2 PTER ALDOC GMPPB NIBAN1 NUP98 GLUL PDLIM7 ATL3 NDUFAB1 NDUFS6 ABHD14A-ACY1 USP24 RBP4 CS TMED2 DNAJC11 RARS1 FBN1 CTNNB1 CCT2 HEBP2 SNRNP70 EIF4G2 TACC3 IDH3B ACTR1A EPRS1 NUB1 RAP1GAP2 TMPO NSFL1C PDIA3 PACSIN3 ITGB1BP2 NPTN ACAA1 SUOX NDUFB9 PTGR3 PSMD4 CRYZ ACAD10 STOML2 LAP3 FHL3 COQ10A ABHD10 HSPB7 EMILIN2 ETFA RAE1 NDRG1 DLST ANPEP CYFIP1 PARL NMNAT1 DAD1 EPB41L2 STK39 CTNNA1 ATP1B3 NDUFB7 YBX2 IDH1 DMD CAP1 CA14 NUP93 UBA2 TPD52 RTN4IP1 UBQLN2 FLNC YWHAB HPRT1 GLIPR2 NDUFB4 FRMD3 FBN2 PHEX GALM LAMTOR1 RAB10 SYNPO KRT78 ADAMTSL1 NOMO2 BZW2 BCKDK CTNNA2 AP1G1 ADA SOD1 COBL SEC23A PDIA4 UBR3 HDLBP ITIH3 FGF1 C7 HSD17B10 ME1 ADAR GYS1 ACAA2 VPS26A TMOD4 ENO1 GCAT PPP2R1A CENPV EHD3 AZGP1 RPS9 RPL12 NAALAD2 C4BPA APEH ITGAV OSBPL6 EMC2 SGCD MTX2 PSMA8 HSPA2 COL15A1 NUDT5 SDHD UTRN CLYBL GPX1 HBB NIPSNAP3A C1R SSR4 LSM5 LAMB2 UROD BPNT1 NT5C2 EFTUD2 SERPINB10 RRAS2 TCAP EIF4B DDB1 RABGGTA PALMD RPN2 ABCE1 TNS1 AUH PDAP1 CPN2 DPYSL2 LRP1 FAM162A HNRNPH3 COPS6 VPS35 IPO5 BLMH APOA1 G3BP2 STIP1 MLEC FAM114A2 EPB42 SPTA1 ISOC2 CDC42 FABP5 SORBS1 ABCF2 NDUFAF3 LRRC20 MYL6B VBP1 SHMT2 CAPN2 ALDH6A1 TRAPPC9 ATIC LMCD1 EIF3F GLOD4 RBKS CRYL1 HIF1AN AGT PAFAH1B3 TMSB10 ACE NPEPPS TMOD1 APIP TIMM8A NUCB2 LMAN2 LXN TOP1 ACADVL NAA15 PDXDC1 ACADL HSPB8 CISD2 NARS1 FAH ATP2B1 BIN1 ELF1 GFPT1 NT5C1A HOMER1 SCFD1 RPS19 NCAM1 CAVIN1 SERBP1 MAVS MATR3 MYL2 S100A11 HSPD1 FUCA1 UBE3C PERM1 YWHAZ TUBB6 HUWE1 MYBPHL SH3BGR DDX17 PHB2 COL4A2 DUSP3 COPB1 COPS4 MAP2K1 TMCO1 MYO1C DBNL NUCB1 TRIM28 ACTN3 EEF1G ERP44 COMMD3 HSPA1A DNM3 IQGAP1 PKP1 TKT NDUFA10 FNTA KRT7 ERLIN1 RTCB HNRNPH1 ACTN2 ACTB SNAP23 DDX5 RAB14 ARPC5L ANXA5 MYOZ3 SERPINB6 AIMP2 LACTB2 IMPA2 HSPG2 GBE1 ANXA3 TUBA8 SCO1 PON1 AOC2 MAPRE1 CUL3 ACP1 ARMC1 DHRS7B ACADSB SERPINA6 ECHS1 NOP56 CDIPT PTBP2 EHD1 RANBP1 SUCLG1 SCLY NQO2 MYH13 TGFBI YEATS2 NUCLEOLIN SLC37A4 NDUFS5 AP2A1 MRC2 PIR KRT1 SPEG STRAP ANXA11 PRDX1 FGL2 ANXA7 MDH2 SRP68 TSLIG3B PALM2AKAP2 MVP PRMT5 ARL1 ALDH2 PDP1 COX20 PGD COL12A1 SYNE1 HSP90B1 LIMCH1 TBCD ENO2 MYOM3 UBXN4 TAF15 CALU STAT1 PRPF8 CLASP1 MTFP1 TMED7 OCIAD1 PDHA1 PTRH2 TNNI1 ALPK3 PDLIM3 ARHGAP17 MPI AQP1 DHRS7C FHL1 KIF5B NEXN ILF3 SYPL2 TOP2B TARS1 ATP5ME POGLUT3 RUVBL1 HMOX2 CHCHD3 GSTK1 CRYM PSMA2 ATP1B1 CRYAB NLN GORASP2 LAMA2 VAPB NANS DYNLL2 GSS PRELP EIF3M EIF4H MYBPC1 HAGH KLHL33 UBAP2 FUNDC2 PRKAB2 EIF5 SF3B1 B2M UBA3 PDCL3 ARHGAP1 PSMB7 UBXN1 EIF3K DDX19B SULT1C4 ARL6IP5 COL18A1 SEC22B DHX15 SMDT1 SMTNL1 CLEC3A DCTN2 SUN2 NUDC MYL9 EIF2S1 SIAE UBR4 FSD2 HPCAL1 DST MIX23 SRPRB ERMP1 PDK1 CBR3 AGL PFKP UBA1 ABCB7 CAPN3 GOT2 MAOA CUTA FLOT2 MRPL39 ACSM5 AK3 VAMP3 ITIH2 USP47 UQCRB OPA1 MTCH1 ANK3 NIT2 COPS7A MRPS35 NUDT2 MYADM TPP2 PLPP3 SORT1 PSMD3 SBDS AP1B1 THNSL2 NT5C3A GSTO1 TGFB1I1 MAPT UBE2O PSMD14 TSLIG3A LUC7L3 MAOB TWF1 STAC3 PDIA6 TOMM40 TXNDC12 EIF3A HADHA TNPO1 UCHL3 ATP6V0A1 GSTP1 THYN1 BKGD LCMT1 CHDH ARF6 VAMP2 MAP7D1 LDB3 STXBP3 FTL TM9SF2 LMNB1 CEP76 DCUN1D2 MPZ PRX AHSG PPP1R1A UBA5 NIF3L1 GUSB MECR YWHAG C8B PREB COPS5 BDH2 CALD1 AK1 PDHX RER1 TRAP1 UFM1 DDAH1 ANXA4 TAPT1 BCL2L13 SNTB2 HSPA9 LASP1 CMYA5 RYR1 WARS1 RPL13A HEBP1 TUFM RCN1 MTDH SNX18 SNTA1 HCCS CCT8 ATAD1 DPP4 RDH14 PSMD12 SNCB UBE3A RNF123 TMOD2 SEC13 PPM1F ARL8B LANCL1 GDPD1 LHPP ARCN1 WDR1 PFN2 RPL35 LACTB ELOB ADPRS CAVIN4 APMAP THY1 MST1 CYP1A2 UBE2L3 NUDT9 ERLIN2 EEA1 MCAT SNTB1 IDE TRIM72 SEC31A CPOX SERPINF2 NDUFAF6 PPM1A SYNPO2L ATP6V1A COX17 ACSL4 CFL2 CUTC SUCLG2 ESYT1 RIGI NSF TIMM9 CTSB RTCA MSN INPP1 AUP1 ECH1 COX7A1 SPTAN1 TPM3 PPP1CC AHCY TOMM70 ADIPOQ MYLK2 MYL11 FAM47E-STBD1 ECHDC2 EIF3E MYH4 PLVAP PITRM1 TOM1 XPO1 RPA1 RAB12 GTF2I CD55 PITHD1 EMILIN1 ADH5 TIMM44 CUL2 LTBP2 SPINK9 GSTM3 PPIB ESYT2 ENOPH1 FGA DHX9 SDR39U1 RPS12 ECPAS SAR1B CANX DNAJB4 DNPEP SEC61G ALDH1A2 COL21A1 NRBP1 TPP1 KYAT3 NEK9 C1S PARP1 IARS2 TLN1 S100A9 VPS28 SNX5 PFKL KARS1 NCEH1 LAMTOR3 MYH11 PPP3CC TNPO2 CASQ2 SMYD1 PSMD1 LUM GCLC TSG101 JCHAIN NFKB1 ANXA1 RPL3L BCS1L CAVIN3 GLRX5 TXNL1 COPS8 UQCRQ CSRP3 EIF4A2 HDHD5 APEX1 SLC25A12 EXOC2 MLF1 KLHL31 COMTD1 COL4A5 RABGGTB FBLN1 HIBCH NXN LMOD3 RTN3 STAT3 TOM1L2 ACAT1 CFI LNPEP PABPC4 COL5A2 GNAO1 SCRN2 AARS1 PGAM2 NDUFA6 ABHD16A SMPX BCAP31 TJP1 QDPR CCDC6 CPT2 DMBT1 PEF1 LYPLA2 HYI NAE1 NAP1L1 UQCC1 TMT1A ANO10 ABHD11 HSPH1 TOLLIP PGAM1 SPTBN1 CTTN MIMS1 ASAH1 PSMB2 ANP32B MARCKS GNPDA1 CKB AP2M1 PFDN5 SAR1A DEK TXNRD2 AFM SYPL1 HSP90AB1 KYAT1 GFM1 NTPCR ACTA1 COQ5 DERA CLTC HNRNPA2B1 ME3 ARPC4 PGM3 COX5A ATP5F1A ENPP1 GPX8 PSMD6 NDUFS1 SNX2 EIF4A1 SLC16A1 LDHA PPID PSMA6 IL1RAP PPP1R7 PDK2 PDCD5 CNTN1 FBLN5 DCTN1 HLA-C BCKDHB UQCC2 TAGLN2 PIGR YAP1 TANGO2 MIF SRP72 SVIL TBCE NDUFS4 ILK MMUT CHMP5 HMGB2 HP1BP3 ATP6V0D1 HBA1 S100A8 DPT VCP EFEMP1 SERPINB1 DBP SCP2 CDK5 EMD SCRN3 GOLT1B CSTB AKT2 KPNA4 ARPC2 MFAP5 NDUFAF4 MRPL1 SERPINF1 ATP5PF DHRS11 TGFBR3 FITM1 HECTD1 LDHD S100A13 DPM1 S100B DDX39B CCDC47 COPG1 SUCLA2 ANXA8 ABHD14B STT3B F13A1 ZYX AGK SEC24C RCSD1 ALDH3A2 PARVA RAB8B HSD17B4 ECHDC3 ITPA PRPF19 NDUFB11 EMC3 TMEM33 COX5B LSM2 RPL10A COX4I1 PCMT1 HSBP1 SNRNP200 SLC44A2 EPDR1 APPL1 PDLIM5 FBP2 MANF PRKAA2 C4A GRSF1 HSPB6 ACO2 CISD1 BANF1 PSMB6 CMBL PKM UFD1 MYPN CAVIN2 ATP6V1H AP1M1 PRKRA CKAP4 CYB5R3 FMO4 AIFM1 MCU MAPK12 SLC25A3 AADAT RPL18A RRBP1 ART3 ACOT9 PPP1R12B GGCT ABCF1 MPDU1 COL14A1 VPS29 FGB RPS5 NAMPT ALB SFPQ EIF5B YWHAH D2HGDH FBLN2 CAPRIN1 INMT CA1 SH3BGRL3 DDX6 SFXN1 FXR1 UQCRC1 SNRPD3 TPPP DPY30 MYL12B VAPA TARDBP KRT31 AOC3 MPP1 MGST3 SLC4A1 MAPK14 UBAP2L NT5E PRKAR2B FABP3 AARSD1 WDR77 RDX KLHL40 MFAP4 VWF CZIB UBE2M AIFM2 CSNK1A1 GANC AK4 PSMB1 APOA4 HIBADH CD36 COASY HEXA SNX9 TFAM RAC1 PFKM PTGIS FECH CLTCL1 TIMMDC1 SPCS2 OSBPL1A STRN3 CYB5R1 HP PTGR1 TMEM43 HDHD2 MMS19 SDHA PCCB CYP1B1 CCT4 BTBD9 MYH2 EVPL TMEM143 PIGT RPS25 ACTR10 MYL1 TIPRL GSTZ1 DLD AGPAT1 CARNMT1 C9 PHKG2 NDUFS3 NDUFA2 LZIC AIMP1 PPL IMPA1 JPT1 NAXD COX7A2L HNRNPAB ATP5MK FIS1 SSR1 GCDH NPEPL1 ABCB6 HAPLN1 MECP2 LRPPRC GALK1 A2M HERC4 FITM2 CLIC1 ACOT2 LAMB1 SF1 PMM2 CNDP2 PRKAG1 NAXE BGN SNRPG ALDH7A1 HSPA4 RPS8 PTPN11 CAND2 CUL5 TRNT1 TPR CAND1 TST ME2 SGCG ACAD9 ALDH1A1 RFTN1 FLOT1 BTF3 AASS CBR4 OPA3 CSRP1 SELENOT RBBP7 C8A MAPRE3 CLU PPP2R5A MCCC1 AMPD1 RPL24 ERAP1 F10 RAP2B FASTKD4 STT3A DSP MCCC2 TRIP12 SACM1L ACACB GSPT1 KRT8 HBS1L INA NPLOC4 CORO1C VARS1 ALDH18A1 CNOT12 TUBB L2HGDH NQO1 ATP2A1 ACSL6 CRABP2 AKR1B1 COL6A2 ACSF2 GNAI2 FERMT2 SCCPDH PDCD6IP PHOSPHO1 GMFB DLAT ALAD SLIRP MLIP EIF2A USO1 NAPA GPD2 TWF2 EPB41L3 ANK1 HSPA12B LRRC59 MAP2K6 SYNCRIP MAPK3 COL4A1 ACSS1 PSMD5 LARS1 PTGES3L SRSF3 EPHX1 MME CMPK1 PPA1 AP2B1 DCTN4 GTPBP1 SARNP LY6G6C SPR PADI2 RANBP2 SYNC SMTNL2 PHB1 YBX3 NAGK HK2 ACSL1 GMPR PSMC6 PBDC1 LPCAT3 ACP6 RHOT1 HNRNPU KRT14 MYH3 PDLIM1 MYOF LYRM7 CLUH HADH SH3BGRL NID2 S100A1 MRPL38 COL3A1 GCN1 PRKAR1A LMOD1 GOT1 ATP5PD COPA PFDN1 SERHL2 STXBP1 ATP2A3 MAN2A2 CLTA APOH ADHFE1 SYNM ADSS1 SLC25A11 KTN1 MYOM1 KLKB1 EMC7 TTN RAB5B S100A4 CD9 GYG1 EIF3H ASPN MYH10 SND1 CST3 TMX3 DDOST LAMC1 TMED9 IL1R1 FGG ACTR2 ITGA6 CA4 DNAJA2 LGALS1 CCT5 CDV3 RPS28 KRT5 UFSP2 ETFB ADPRH UBE2K YWHAE PSMD2 NHLRC2 UGP2 PPT1 PGM5 NIBAN2 USP15 TPM4 SCARB2 MFN2 MYL6 COL4A6 ENDOG ACSF3 DNAJB2 ACTC1 CASQ1 RUVBL2 ACOT13 MYBPH MACROH2A1 TIMM21 GPHN OLA1 MBL2 KRT13 PPOX DNAJA4 PURA KHSRP VPS13C ITGA7 ARPP19 ELAVL1 PLGRKT TRMT10C PSMD13 MIPEP CAMK2A HSDL2 TIMM50 SCEL FXN AHNAK COPS2 HACL2 LMO7 CPT1B ECM1 FBXO30 YARS1 ADK GPD1L C5 RALA CLCC1 SPTBN4 MTR GLRX3 CPB2 HNRNPR MYBBP1A MAPRE2 MYOT RTN4 CKM TMEM109 POLDIP2 IDH3G ANK2 NT5C TMEM126A BPHL ALDH9A1 SERPINC1 ARL3 CDH13 PCYOX1L CLPP CRKL USP7 UBFD1 PROB1 PRDX6 ITIH4 SRP54 CLPB C2 THEM4 SIRT2 GRHPR CAST IARS1 BPIFA1 PTX3 PFDN2 EZR TSN LNPK MTX1 DHRS1 STOM MTOR FKTN THAP4 TIAL1 PROC IDH2 OXCT1 ACTN4 PSMA3 DMAC2L RNPEP DNAJC10 POR ATPAF1 FLNB APOC3 KLHL41 FUBP1 ITGA5 SDF2 GART RAB1A BCKDHA LMNA CAPG EIF3L MYH7 NEB NCKAP1 TACC2 MAP2K3 OGA CTSA ABLIM1 UFL1 UNC45B SQSTM1 OSTF1 PRKAR2A CCT7 PSPC1 DPP3 PRKACB COQ8A MFN1 NIT1 HTRA2 HNRNPD ZG16B PTRHD1 SERPINH1 SETD7 RTN2 SRSF7 PTGES2 MTCH2 VTN FUS ACADM PEPD SH3KBP1 MYH8 CELF1 MYH9 PSMC3 ATP5F1B VAT1 AHSA1 EIF3I DYNC1LI1 ILF2 COQ7 COQ9 TIGAR XPNPEP1 MYO1B TXNDC17 PSME1 PGRMC2 AAMDC CAPN1 RPL4 QSOX1 STX7 CTNND1 RO60 CP COPS3 HYOU1 PDPR SPG7 TNNI2 PLCL1 HM13 AGPAT5 SYNJ2BP-COX16 CLTB THBS4 PSMB5 TLN2 TBCB CAT SNX6 MTHFD1 KHDRBS1 RPS16 PDCD4 NME4 ECHDC1 PCYOX1 UBE2D4 CMAS APOBEC2 FHOD1 MAT2B TPM1 PREP GSN HRG SFXN3 ECI1 OAT H2AC1 LTA4H PAK1 BPIFB1 COTL1 TCP1 KPNA3 SEC24B HPX HSD17B8 ATP2B4 CAB39 LAMP1 LMAN1 BAG3 PIP4K2B VDAC2 GLS CRABP1 ENG OXSM MYG1 DIABLO IPO7 PDCD6 MMRN2 CLIC4 COPZ1 FOLH1 LTBP1 MAP1B SLC25A24 RPS2 GNAQ CAP2 PPM1B C6 PITPNA PARK7 MAP2K4 SPRYD4 CAPN5 EIF3C TINAGL1 RAB18 PRAF2 MESD METAP2 ALDH5A1 COXFA4 ALDH4A1 SNX3 UBE2G2 NAP1L4 IVD PSMC4 CSDE1 NDUFS2 CPPED1 UCHL1 MT-ATP6 GNG12 PSMD7 PLAA GNA13 TXNRD1 CHID1 KGD4 PPIH PGLYRP2 CYP4B1 PEA15 DYSF NAPG DDO PGM2
Column: 12864_2022_8975_MOESM1_ESM.xlsx-b_main_effect__de_hydration-Table_S1b_Proteins_significantly_affected_by_hydration_status
Caption: status, and interaction between age and hydration in rabbit vocal folds. Proteins identified at **1**  Additional file 1

Paper: PMC9677652 (part 1 of 2)
